Paper: PMC10785356 (part 2 of 4)
Source: Rummagene, which extracts columns of genes from supplementary tables. Genes are given as human symbols even where the study used another organism, and not in the table's order.

Column: 12859_2024_5632_MOESM19_ESM.xlsx-e-DRW-Unnamed_2
Genes (417): OPRL1, RXFP3, CALM3, CAMK2G, ZNF200, PLCG1, P2RX5, LPAR6, CYSLTR2, CAMK1, RELA, TFRC, CEBPA, PDIA3, CHRM4, RNASEL, ZNF419, STIM1, LDHAL6B, ZFP30, PTAFR, TRADD, ZNF7, ZNF248, ZNF180, IKBKE, PPP3CA, GRM7, HTR6, CEBPB, TRAF2, BDH1, ZNF529, PPP3R1, PRKCE, AKT2, GLP1R, PHKA2, CALCB, PDE1C, BCL2, RIGI, PLCB2, CHRNA9, CALML5, CD38, BCL2L1, TRH, CASP8, TPI1, PTGDR, VIP, VDAC3, NMB, ALDOB, CAMK4, PPP3CC, C3AR1, SRC, GRM5, IGFBP1, CALCRL, P2RX4, PKLR, OAS2, HRH4, ALAS1, IFNG, PILRA, CALM2, ZNF254, TTR, UCP2, FGF4, BIRC2, HLA-G, CPT1B, TLR3, GH1, FGFR1, ZNF155, GDNF, ADORA2B, DRD3, HLA-DQB1, HRH1, IKBKG, CSH2, ADCYAP1R1, EGF, GNRH2, AKT1, IFNA7, GNA14, ABCC8, PLCB4, ALDH3B1, CCL5, PCK1, ITPR3, HTR2A, GZMA, BDKRB2, PFKP, VDAC2, ZNF324, HLA-DRA, TAC3, GNAQ, GLRA3, AFP, GRM6, NR3C1, NPY1R, MAPK14, JAK1, ZNF440, BAX, PRKACA, IRF7, PLCB3, ADRB2, HADH, CD74, ADCYAP1, GABRG3, ITPKA, P2RX7, CRHR1, GHR, CRK, PTK2B, SRSF3, CAMK2B, GPI, HRH3, CALCA, ATP2A1, ITPKB, MC2R, CSH1, ITGB3, ENO2, GABRA5, P2RY13, ALDH1B1, NF1, ZNF562, GRIN2C, ZNF528, RYR1, PTGER4, HLA-E, THRB, ZNF160, HCRT, PDE1A, LEP, CFP, HLA-DRB5, GABRA2, LHCGR, P2RY6, LDHA, TNFSF14, TPCN1, ZNF552, EIF4EBP1, ZNF768, PTGIR, ZNF45, TAP2, FGF2, ZNF268, CALR, HLA-F, AVPR1B, EIF2AK3, GHRHR, SLC8A1, HLA-DOA, PIK3R3, TRPV1, PMCH, HTR7, ZNF107, ZNF93, MTNR1A, TAB1, TICAM1, MAP3K7, ZNF623, TYK2, ZNF510, VIPR1, NTRK2, EDNRA, FGF9, CHRNA6, THRA, EDN2, PIK3CA, HTR1E, PGM1, TRAF5, DRD2, CXCR4, PRKACG, COL1A2, PRKCB, PPP1CA, AVPR2, SRSF4, ENO1, RHOA, OAS1, ADRA1D, PTPN11, ZNF606, ZNF764, NMU, ORAI3, PGK1, CCK, VEGFB, RHEB, LPAR2, ADH6, OAS3, EIF2S1, ADCY2, TNF, GAL, IFNAR1, EIF2AK2, ADCY7, MC3R, SRPK1, PTGER3, HLA-DPB1, B2M, BPGM, GRPR, STAT1, F2RL2, TAPBP, GNA11, GABRQ, GRIA4, SYK, SRSF5, HLA-DRB1, IL1B, ORAI2, ALDH7A1, ATP2B4, ADM, CHRM3, ALDOA, S1PR5, KNG1, CACNA1D, CACNA1S, RAC1, CASP3, SPHK1, FOXA1, LHB, EIF2AK1, PPP1CB, PKM, IFNA4, FGFR2, FPR3, PRLR, GABRA6, BST2, ZNF282, PDGFRA, IFNA13, CYCS, LTB4R, PLG, ZNF587, SRSF1, GRIK1, ADPGK, ADORA3, PDGFA, PDGFD, HRAS, ZNF226, ASPH, ACADM, ZNF669, G6PC1, GAPDH, HLA-DMA, PGAM1, CHRNA3, CTSG, P2RY11, TACR2, ZNF221, TSPO, PHKB, C3, ZNF195, ZNF814, TRHR, ZNF257, INSL5, ADORA1, MLN, ZNF460, IAPP, FGF1, ATP2A3, GABRR2, HMGCS1, TAAR5, EDN1, CALML4, BIRC3, TAT, ZNF253, GNAS, EGFR, NFKBIA, ADH1B, UCN, FPR1, PPIF, ZNF211, VEGFA, IFNGR2, PRKCD, NKX2-1, FGFR3, GABBR2, PDX1, PIK3CD, ZNF132, ALB, BAD, ZNF3, COL3A1, MAP2K1, TAC1, MCOLN1, PFKL, HLA-DQA1, MAPK3, IRF3, GRM4, AVPR1A, ERBB4, ZNF205, GNA15, PPP3CB, HLA-DPA1, TACR3, HLA-DRB4, PRSS2, PTH1R, MAP2K2, CARD9, ZNF426, G6PC3, GLRA2, OPRM1, ATP2A2, ZNF675, SRSF9, IL12A, AGTR1, ITGA5, VDAC1, EDNRB, ZNF551, BAK1, SLC25A6, PGK2, ALDH3A2, MET, TBXA2R, ZNF468, IRF9, ZNF442, PPP1CC, ALDOC, F2, ZNF273, FGF7, FBP1, APOA1, ZNF85, ZNF350, ZNF12, MMP1, ZNF136, CDC42, SLC2A2, FGF23, NTSR2, ZNF304, PRKACB, MST1, BRS3, ZNF83, FLT1, ADRA1A, PRKCA, PCK2, HLA-A, ZNF84, TLR2

Column: 12859_2024_5632_MOESM16_ESM.xlsx-COMBINER-Unnamed_2
Caption: lowest figure in thyroid cancer dataset as shown in the bar chart. Additional files **16**  Additional file 16. Literature validation of top-6 frequently selected pathway markers predicted by seven pathway activity inference methods for lung cancer dataset
Genes (378): RAB5A, FGFR1, ALDOA, PTEN, ARRB2, IL6, RND1, ACACB, ERG, CDKN2A, PTPN9, CCNE1, FZD3, WNT5A, DUSP5, FGF9, KAT2B, PRKCI, GPER1, ANXA1, TFAP2A, NDRG1, PDK1, ULK2, FGFR2, RCAN1, ADAMTS1, SERPINF1, LAMA2, YY1, ELK1, LDHA, PGD, LIMD1, ACSL4, MKNK1, FLT3LG, CXXC4, CDK7, MAP3K3, CXCL12, LY96, WNT3, NOX4, HCK, PECAM1, EGR3, PRKRA, CXCL10, CYBB, TSC2, KIT, CRK, TRPC3, BLK, ACTG1, PIK3CD, TGFA, MAPK9, FABP4, RASSF1, HIF1A, LDB2, CDC42BPB, EIF4B, TAGLN, ROCK2, DVL1, CLTC, PRKCB, MMRN2, NRAS, SETD2, ATF2, IGFBP7, WIF1, MAP3K2, CAV1, GLUD1, VCL, SIAH2, NCF1, CYCS, HDAC4, CDH5, ITGA2B, PPARD, MAP3K9, PLOD3, COMP, CCL5, PAK1, IQGAP1, ENG, PODXL, PPP1CA, TXNIP, CCL4, MST1, FADS2, CCL2, PDGFRA, MAP2K7, ITPKB, HMGN1, EPS15, ATF6, BARD1, DOK1, NOTCH4, ROCK1, KLF4, ATF3, JAK1, AK4, EIF4G1, MAP2K5, FGFR3, CASP1, PIK3R1, NFKB1, SOX17, CD44, PLAU, SRC, MMP13, CCL18, FGB, PLA2G4A, ITGB4, CCND3, TNXB, FGF7, BCL2L1, FGF2, TSC1, AXIN1, HSP90AA1, SHC1, RASGRF1, FOS, ITGA8, TNC, RAC3, NR4A1, MMP10, HDAC7, MMP9, ACSBG2, GAPDH, FOXO1, CTNNB1, SUZ12, STAT1, MMP14, ILK, TRPC1, COL4A2, TESK2, WNT7A, SOS1, MMP3, COL1A2, PDGFB, PGF, CDH6, F3, TCF7L2, RBBP4, OGT, CASP3, PTPN6, JUN, PDGFA, PORCN, FOXM1, FRAT1, ZYX, AGER, FLT4, RPS6KB1, CSNK2A1, DKK2, TLR7, ZEB2, SDCBP, HBEGF, SMAD2, VCAM1, ERBB2, LMAN1, BBC3, NF2, SORBS1, ITGB3, PTPN1, ANGPT1, HDAC5, COL5A3, KDM6A, ARF6, CCL3, KDR, PTK6, LAMB1, FABP2, TXN, LAMA4, FYN, DPM1, PGK1, PPP1R12A, SLC2A1, NFKBIA, LEF1, GJA1, BDNF, TKT, NGF, PRKCA, S1PR1, LAMB2, DEPTOR, YWHAE, MAPKAPK5, LPL, STK3, HSPB1, MET, ITGA5, NR4A3, LAMB3, TCF7L1, AKT3, PPARGC1A, SENP2, APC, TMSB4X, CPT1A, PAK6, TWIST1, PDGFD, P4HB, IL1B, DCN, MAP2K2, MTOR, RHOA, PRKCD, ASAP1, RPS6KA1, SLC7A1, CDK4, BMP2, MDM2, ARHGEF15, BSG, RAP1A, XIAP, SERPINH1, CSNK1E, DVL2, FGFR4, ITCH, KL, PIP5K1C, PLCG1, RPS6KA5, FGA, BECN1, PRKAA1, MAP3K1, PABPC1, MAP2K6, TNF, RPS6KB2, STAT3, F13A1, ACSL1, HGS, FLNB, EED, TIMP1, DIAPH1, MAPK3, ITGA2, EIF2AK3, EHHADH, BRCA1, CALR, WNT11, ITGB5, MAP3K11, GPC1, CNP, NLRP3, PIK3R3, NUMB, MAP4K4, TLN1, CDK2, ITGAV, PXN, SELE, TNFRSF25, EIF4E, NCK1, TEK, ITGA6, MMP7, CIT, FAF1, SRF, WNT2, ALB, ICAM1, RELN, EIF4EBP1, CD36, FHL2, EGF, LAMC1, JAK2, MLST8, INPP5K, PBK, THBS2, TLR4, PLCB4, INPP4B, CDC42, ACTN1, FLNA, COL1A1, HLX, PDGFRB, PRKAA2, CDH1, HGF, BAX, BIRC5, DVL3, TRAF2, WWC1, FAS, DKK1, BMX, PIK3R2, CTNND1, COL2A1, PRKCZ, ACSL6, EZH2, DOCK1, RNF2, ACTA2, FUT1, CTBP2, CDH15, TP53, MMP1, MKNK2, ATF4, PRKD1, SPP1, ITGA1, CREB1, MAD1L1, STAT6, VTN, ASXL1, PPP2CA, MAPK10, FOXO3, SP1, CDH2, TIMP2, ACADL

Column: 12859_2024_5632_MOESM16_ESM.xlsx-PAC-Unnamed_2
Genes (125): SEC62, POLR2D, G6PD, PRIM1, GART, POLR3C, ENTPD6, RAD1, TK1, POLR2I, TYMS, PFKP, TPI1, CANT1, SRP54, RAD51, RRM1, POLR3B, SHMT2, POLE, UMPS, AMT, POLD4, SRP19, CTPS1, DTYMK, RFC4, ATR, PGAM1, CCNA2, KDR, TYMP, NME1, MDM2, SLC2A1, MTHFD2, ENTPD3, MTHFD1, RRM2, EGLN3, UPB1, UCK2, SEC61A2, GAPDH, SHMT1, POLA2, DPYD, RAD17, ALDH1L1, SMARCAL1, LDHA, RPA2, MTHFD2L, NBN, CHEK1, TIPIN, PPP2CA, POLD2, ATIC, CDC6, NME4, NME2, POLR3K, DHFR, GPI, HIF1AN, SPCS2, TK2, PLK1, TWIST1, SPCS3, POLR2B, POLR2G, NME5, POLD1, ITPA, POLR2H, HUS1, MMP14, CDC25C, NT5E, DCTD, DCK, POLR2K, ELOC, ALDOA, SEC61B, SEC61A1, POLR1C, POLR1D, ELOB, UCKL1, YWHAZ, CDC25A, POLR2F, RFC5, RFC2, TIMELESS, CDA, BHLHE40, CITED2, POLR3G, SRPRB, FXN, MCM7, POLE2, RFC3, NME7, CAD, SPCS1, PGK1, SIRT1, UPP1, PRIM2, VEGFA, BRCA2, TALDO1, POLR2J, CTPS2, TXNRD2, MCM2, PPP2R1A, SEC61G, POLR3D, SRPRA

Column: 12859_2024_5632_MOESM16_ESM.xlsx-PLAGE-Unnamed_2
Genes (358): AXIN1, PLXNA2, FBP1, GNAI3, RALGDS, CPT1B, BRCA2, FGF6, ALDH3B2, ACAA1, TRAF2, BID, LAMB2, ILK, PTGIR, TGFBR2, STAT5A, LAMA3, RASSF1, CSF3R, PPARD, FH, GOT1, FADD, SKP2, KCNMB1, PIK3R2, MAPK9, CEBPA, EPAS1, MECOM, EPHA5, ACOX3, ALDH3B1, BUD23, VEGFD, TRAF4, FYN, ADCY9, LAMA4, PLA2G3, EGLN1, MMP9, ADCY3, CDK2, VEGFA, BMP2, EPHB6, SLC2A1, ACADL, TYRP1, PIK3R3, PRKX, APPL1, PLD1, FZD7, MYH11, PPP1CC, ALDH9A1, SEMA3G, ADH1C, PPP3CA, LDHB, EHHADH, ROCK1, PLA2G4A, SLIT3, PGM1, ACSL1, ALDOB, STAT1, PIAS1, TRAF5, WNT7A, ARHGEF12, PAK1, CXCL12, PGK1, NFATC4, CTNNA1, MYL6B, FADS2, MYL9, ACTA2, RALA, PLXNB3, ENO1, TCF7L2, GNAI2, BAX, LAMB1, PRKCQ, LCMT2, TRAF3, GSTZ1, ALDOA, WNT5A, CCNE2, JUP, RALBP1, RHOA, CDK4, PAK6, XIAP, ALDH2, EFNA5, PLTP, LCMT1, FGFR2, RALB, ENO3, CACNA1D, HIF1A, PPP1R12B, ALDH3A2, PDGFRA, APC, LPL, NFATC1, ARNT2, LIMK1, PIK3CB, JMJD7-PLA2G4B, EFNA3, ACSL3, ARNT, PLA2G5, NCK1, NFKB1, SCD5, RGS3, EGF, LEF1, COMT, EPHB3, FABP2, PRKG1, NCOA4, FGF14, MAOB, MAOA, GUCY1A1, NFKBIA, PKM, PLCB2, GNAQ, PLXNA3, ACTG2, ARHGEF1, CASP8, FZD3, AOX1, WNT5B, ADCY7, LDHA, RAD51, SEMA3B, ITGAV, SEMA4C, MYL6, ALDH1B1, SCD, MIF, CYP27A1, SLC27A6, SEMA4D, PPARA, RAMP2, PDGFA, DPYSL2, COL4A4, STAT5B, ADCY6, HGD, PLA2G12A, HDAC1, FGF2, ELOB, CDKN2A, ROCK2, HDAC2, MAP2K2, EPHB2, HSP90B1, ADH1B, COL4A6, PLCG2, FGFR1, EFNB2, FLT3LG, TPI1, RXRG, CALM1, DLAT, CTNNB1, PTCH1, DVL2, DAPK1, EGLN3, CDH1, PFKP, GNA11, PPARG, PDGFRB, TRAF6, AKT2, SEMA6A, LAMA2, EPHA1, ZBTB16, SEMA3E, GLI3, MDM2, KRAS, CD36, FGFR3, CKS1B, LDHAL6B, SEMA6D, TP53, SLIT2, PIK3R1, FOXO1, PNMT, RARA, PLA2G2D, JUN, AGTR1, HSP90AB1, E2F3, LDHC, WNT2, HMGCS2, BPGM, SORBS1, MSH2, COL4A2, MAPK3, LAMC3, CPT1A, AR, ADORA2A, SLC27A2, CCDC6, LAMB3, BCR, NPR1, RHOD, PGAM1, JAK1, MMP1, DBH, CDKN1B, RAMP1, WNT2B, EPHB1, GK2, RAMP3, AOC3, RAC1, FABP4, ALDH7A1, PPP1R12A, FGF18, EFNA4, RAC3, PRKCH, FAS, MET, ITPR1, SPI1, HK3, PDGFB, CALCRL, ABLIM3, ALDOC, RUNX1T1, DAPK2, METTL2B, TPR, CYCS, MTOR, PRKACA, BCL2L1, SEMA5A, DVL3, RND1, PLA2G10, SEMA3C, NPR2, ITGA2, HSP90AA1, FOS, CBLC, ACOX1, CDK5, GPI, GUCY1A2, PRKCB, PPP1CA, FABP5, MITF, MSH6, FGF7, DBI, GAPDH, ROBO3, PLIN1, ACSL4, KCNMB3, EDNRA, EFNB1, PIAS3, PLCB4, GNAS, PPP3CC, MAPK10, SMAD4, TCF7L1, BIRC5, IL6, CCNE1, CDKN1A, ADH5, AKR1A1, ANGPTL4, NRAS, FZD4, ENO2, RXRA, LAMC2, GOT2, LIMK2, WNT3, FGF9, ACOX2, ABLIM1, SRGAP2, ALDH1A3, CASP3, OLR1, SEMA3A, KIT, KCNMA1, WNT7B, ADH1A, PLA2G1B, AKT3, VEGFC, ERBB2, PFKL, CHP1, NFATC3, CRK, ITGA6, EPHA4, DVL1, FES

Column: 12859_2024_5632_MOESM16_ESM.xlsx-GSVA-Unnamed_2
Genes (582): PFDN4, HUS1, BCS1L, COL11A1, RSAD1, RAD51, PARPBP, IFI6, CCT5, RUVBL2, TK1, MRPS17, KIFC1, TUBG1, COL1A2, ZNF174, POLR2G, FOXF2, HMGA2, CDKN3, NUP62CL, DPP3, COL2A1, RRP1B, FANCI, POP5, RPL39L, BOP1, NLE1, MRPS28, PARP1, SLC25A10, ERCC6L, NONO, COL7A1, SLC19A1, SNRPD1, GPD1L, LRP8, KIF4A, DNAJC9, CLN8, UPP1, UCHL3, GATB, CDCA8, MRPL3, FGFR3, SHCBP1, TMEM158, WIF1, CIAO1, CDK12, H2AX, BRIP1, RFC4, HACD3, ASF1B, GEMIN2, BRCA1, MKI67, POLR3K, DHCR24, DHX8, DKC1, SLC7A5, PGK1, NUSAP1, ISG15, KPNA2, POLR3G, RXYLT1, CENPN, KLK10, SRRT, PLP2, KCNN4, SEC23IP, GINS4, COL9A3, CTSS, LIF, TREX1, APLP1, NR2F6, C1QBP, TACC3, TSFM, RAD51AP1, CISD1, ECT2, MTHFD1, MRPL40, DHCR7, GCSH, ATAD2, PDCD6, S100A10, CCN4, CDC7, KIF2C, DNA2, CENPF, PSME3, LAMA3, MCM2, MTHFD2, RUNX1, EXOSC2, MAGEA3, HOXA10, SLC1A5, MCM6, USP1, CENPM, HNRNPU, YARS1, GTSE1, CDC20, RHOT2, ANP32E, RPA3, TIPIN, PKMYT1, POLA2, RFC5, HNRNPD, PRMT5, DTL, CCDC51, ZNF117, COA7, CBX3, CRIP2, PGRMC1, ACLY, TMED9, RRP1, MRPS16, POP7, E2F5, CANX, TMPO, SSBP1, PDP1, CLDN1, EFNA3, MAZ, HMBS, APEX2, TIMM17A, DDX23, MRPL13, ATIC, ALDOA, PFKP, HNRNPA2B1, SNRPB, NPTX2, PSMA7, FASN, MRPS12, MRPS10, ADORA2B, GRN, CFTR, PRC1, TELO2, SRM, SLC16A3, LACTB2, AHNAK2, MMP7, LBHD1, PAK1IP1, TIMM13, GREM1, SAR1B, PMEPA1, S100A11, ZNF93, AMDHD2, RITA1, RARRES1, E2F8, FAP, PCLAF, RACGAP1, TACSTD2, KIF18B, EFNA4, MCM4, MCM5, CEMIP, HMGA1, RFC2, ILF3, MCM3, LAPTM4B, BUB1, LETM1, CSE1L, PSMC4, SCG5, NOL11, NME1, CRLF1, SNRPD3, ORC6, KLF5, PDSS1, JUP, BID, GSS, PAGR1, HSPH1, SPP1, DDX11, NELFCD, ELK1, EML4, NOLC1, NMU, POLR1G, UMPS, KRT7, BMS1, PDCD2, ENO2, PUM3, CLDN7, TFAP2C, CTPS1, ZNF280D, JPT2, RPN1, CDH3, CRABP1, MYOF, ATP10B, SLC2A1, GEMIN6, TPX2, FANCG, URB1, CHAF1A, FGF9, UBE2S, ZDHHC11, RANBP1, MSRB1, HS3ST3A1, ARMCX4, CAMK2N1, AATF, BOLA2, EZH2, CDC34, CKS2, VARS1, GPSM2, POLR3B, RFC3, PUS1, HSPE1, NUP43, PSMG1, SHOX2, PFAS, DLAT, FOXM1, BUB1B, MLLT11, IPO4, CDKN2C, KRT18, SLC5A6, GART, LEF1, MSX2, CCNF, SCRIB, TIMM8A, MAD2L1, LYL1, TARS1, PITX1, SLC39A4, SOD2, ATP13A3, SLC52A2, SSX2, NCAPG2, CHI3L1, DSCC1, BYSL, CDH17, CRIP1, MMP9, DGKH, FUBP1, DEPDC1, MCF2L, NDC80, GABBR1, PRMT1, FUS, SSR1, FIRRM, CCNA2, LAMC2, HMGB3, NUP93, SMARCE1, BUB3, PSMB8, NOL12, LCN2, TFAP2A, OSGEPL1, EXO1, CDR2L, CLPB, NUP160, SNAPC5, ACAA2, DBF4, PAICS, ZWINT, ARHGAP8, UBE2C, CCT4, CUTC, PLK1, PCYT2, ID1, KIF11, TGIF1, ASS1, IFITM1, ABCF2, PTTG1, TTK, NEIL3, XRCC4, GMNN, MCM7, CKS1B, OIP5, TRIP13, CSTF3, POLE2, RRS1, WDR77, HSPD1, GTPBP4, HEATR1, EBNA1BP2, MUC13, RAD54B, EEF1E1, UCHL5, NPM1, VRK1, ITPA, C8orf33, CHEK1, CEP55, GSTCD, RUVBL1, ABHD11, IFITM2, PHF20, URB2, FAR2, CDC6, PSME4, STIL, SKP2, SLC28A3, UTP20, GINS1, RRP15, SRSF2, RRM2, SEH1L, SAC3D1, KIF20A, SNX5, FEN1, SOX4, PRPF4, MANF, TOP2A, ITGA2, SNRPF, KDELR2, SPDL1, GFUS, EIF4A3, PCBD1, CENPA, PTMA, DVL3, GLRX2, ELOVL6, GAPDH, TTLL4, DLGAP5, SHQ1, KIF26B, ESPL1, GPI, RRP9, F12, HSPB1, MMP3, ARPC4, PUS7, KLK6, SMARCA4, DHX35, FBXO5, LMNB2, CCNB2, CENPU, CCT3, PSD3, IDE, EMG1, KIF23, MTERF3, TSR1, MTCH2, BARD1, HOXC6, PWP2, IDH3A, SSX1, PAFAH1B3, MCFD2, PBK, CENPE, SDHC, NSD2, IARS1, NUP205, SNRPE, PFDN2, EPHB2, AGO2, SHISAL1, CEP72, IL15RA, COQ2, AURKA, PROX1, NAT10, TMPRSS4, SLC25A15, RBM42, HMMR, NCS1, MPHOSPH9, CEP83, CKAP2, DHRS3, TOR3A, CD9, EPPK1, GDF15, F8A1, G3BP1, BIRC5, LDHA, PAIP1, EIF3B, DDX18, CTSV, GGH, TUBB4B, FXN, CTSB, CYC1, TUBB, ASPM, CAD, GINS3, PPIL2, CCNE2, FAM50A, NCBP2, HJURP, H3C4, CCNB1, FERMT1, CCNE1, AHCY, MLLT10, MELK, ILF2, MYBL2, TPI1, NCAPH, JPT1, RBM28, GPRC5A, RRM1, NSUN5, TRIM31, RPS21, KIF15, CXCL3, TBL1X, PNO1, SMC4, STK3, NXF1, NUP155, GNPDA1, PIEZO1, IFNGR2, UTP14A, KIF14, IL17RB, HSP90B1, DHFR, RPP40, MUC3A, MRTO4, PKM, KLHL21, NUP85, CDK1, FBXO42, TPBG, AASDHPPT, PPARD, GRWD1, TNC, PARP2, NCAPD3, ZWILCH, GLT8D2, TRAF4, TUBA4A, PPAT, NCAPG, BUD23, FAM111A, RPL8, GINS2, SPTAN1, GAD1, SNRPA1, CLDN3, NOP56, EIF2B3, NVL, NEK2, POLD2, AKAP1, NIF3L1, SSX4, TFAM, PHB1, COPB2, PRDX4, PSMC3IP, WDR74, NEK4, WDR12, MAP2K3, TTLL12, NOP16, USP39, SLC6A8, ENO1, PSME2, PPIF, HDAC1, MCM10

Column: 12859_2024_5632_MOESM16_ESM.xlsx-DRW-Unnamed_2
Genes (359): PPP2R2D, CD1C, TNFRSF1A, EREG, FGF2, VWF, ADCY6, TJP3, RPS6KB1, FLT1, PLAT, OASL, PIK3R2, PSEN1, CREB3L2, JUN, WNT5A, RBL1, MGST3, IFNA17, ATP6V1D, LAMC3, CHD4, CSF3R, F2R, IRS1, MYL6, NEDD4L, LEF1, FGF7, PDGFD, EFNA5, LPAR2, EDN1, JAK2, HES1, PPP2R5D, ARPC1B, FADD, WNT2, ARHGEF18, COL6A2, TUBA3C, FAS, CLDN6, ITGA5, MYL12A, CD44, MPDZ, NCF1, TRAF3, ITGAV, ATP6V1F, MAPK7, ATF2, ITGA8, LAMC2, TJP1, PPP2R1B, BAX, ERBB3, PECAM1, IL1R2, PPP2R5E, EIF4E, ARPC5L, ATP6V1C1, ERBB2, ITGB3, TLR3, LAMB3, MX2, PDGFRB, PDGFC, OSMR, TNN, ACTR3, CD36, PRKCZ, YWHAZ, PIK3CB, IL1B, ITGA10, RAPGEF6, ITGB4, MICALL2, RBL2, ACTB, ATP6V1C2, RXRA, STAT1, BMPR1A, LAMA3, PPP2R1A, THBS3, CALM1, FGFR4, IL6R, MEF2A, CCNE2, DLG1, RDX, ANGPT1, GNB5, EPOR, CLDN10, VEGFD, LPAR1, HSPA4, TCL1A, NFKB1, TCF7L1, BDNF, GNG11, RHOA, IL6, IKBKE, CTNNB1, NRAS, CSF3, TLR4, TP53, WNT5B, CLDN4, YWHAQ, PPP2CB, ACTG1, HCLS1, ROCK2, SDC1, GNAI3, MITF, MAP2K5, MAGI1, ATP6V1E1, MAP2K2, ISG15, FZD3, PRKACA, CLDN9, PIK3R1, GNB2, RPS6KB2, SELE, PDGFRA, TNF, COL9A3, CCNA2, MYH10, GPC1, SDC2, FZD4, TNXB, CAV2, LAMA4, ITGB8, PRKCB, LLGL2, HSP90B1, FGF6, GNGT1, LAMB2, TXN2, CDK4, FGFR2, ADCY3, VTN, VEGFA, TEK, FGF18, ITGA7, ATP6V1B2, AMOTL2, LAMB1, THBS2, WNT3, EGF, HSP90AA1, KRAS, PTGER4, FZD5, ACTN1, IL4R, BCL2L11, ITGA1, COL4A2, JAK1, ATP6V0E2, IL7, IL1R1, COMP, ACVR2A, COL6A3, PIK3R3, FLT4, UBE3A, ATP6V0A1, CASP3, NOTCH1, HSP90AB1, ATP6V0A2, IL2RA, IL3RA, ACTN4, CCNE1, CCL2, CCND3, EFNA3, HDAC1, THBS1, RHEB, PHLPP2, CDK2, MGST2, SQSTM1, MAP3K7, CDKN1A, AGRN, ARPC3, DVL2, VEGFC, TBK1, ARHGEF2, COL4A5, EFNA4, GNAS, RAC1, MAGI2, CLDN7, NGF, LAMA2, BRCA1, MLST8, CLDN1, CLDN18, GSTT1, PDGFB, ACTR2, NHERF1, COL4A3, RELN, CD19, CDKN1B, VCAM1, FOXO3, RAB8A, GNG4, ATP6V0D1, CAV1, RFNG, PPP2R3A, TSC1, GHR, TLR2, LPAR6, TRADD, PRKAA2, MAPK10, PKN1, COL1A1, PPP2R5A, CREB3, MAPK9, SPP1, SYK, MAML1, NOTCH4, FGF9, IRF3, NTRK2, IFNA1, CREB3L1, AKT2, HGF, ACVR2B, EIF4E2, BCL2L1, PPP2R3B, CTTN, WNT11, MET, CLDN8, MSN, WNT7B, WNT7A, KLF2, AKT3, PXN, G6PC3, WNT2B, ACTR3B, PSMC1, MTCP1, DVL3, MTOR, MYL9, MFNG, IFNAR2, SCRIB, PPP2R3C, CASP8, SGK3, TNR, COL2A1, APC, WAS, MAPK14, DVL1, MDM2, PLCB2, JAG1, HMOX1, NFE2L2, COL9A2, ATF4, ATP6V0A4, DLG3, FZD7, PPP2CA, GSTM5, ROCK1, HMMR, ITGB7, ERBB4, FLT3LG, EIF4EBP1, FOXO1, IL7R, TCF7L2, COL4A6, BMPR2, COL1A2, MCL1, GNAI2, NQO1, NR4A1, PPP2R5B, PDGFA, HEY1, IRF1, HDAC2, HEY2, TGFA, TNC, PRKAA1, ITGA6, FGFR1, SGK1, ITGA2, COL4A4, MMP9, GYS1, MAPK3, FGFR3, SYNPO, PLCB4, AXIN1, GSTM1, KDR

Column: 12859_2024_5632_MOESM16_ESM.xlsx-sDRW-Unnamed_2
Genes (405): RASGRF1, ATP2A3, TNFRSF1A, GNAQ, WNT5B, DUSP9, COL4A6, MAP4K4, VTN, PPP2R3C, CAV2, ARHGEF1, PPP5C, SLC9A1, LAMB1, PDGFRA, MX2, CASP3, CTNNB1, MAPK3, PAK1, MAPK9, CAMK1, PPP2CA, ATP6V0A1, IFNA1, COL4A3, JUN, SRF, CREB3L1, RHEB, RBL2, RPS6KA5, ITGAV, PIK3R1, TRADD, CHD4, NPR1, COL1A2, WNT3, ATP2B4, PPP1CC, UBE3A, MST1R, ELK1, RPS6KB1, HEY1, CDKN1A, ATP6V0A2, ADORA2A, CAMK1D, MCOLN1, FZD7, HRC, ARHGEF12, HSPA2, SDC2, COL4A2, MYL9, NTRK3, EIF4EBP1, ACTN4, TSC1, CTTN, MAGI1, ITGA8, PLAUR, ROCK1, IRF3, TEK, ANGPT1, ANK3, FGFR1, HCLS1, CDK4, CREB3L2, RDX, COL9A2, COL9A3, CACNA2D2, ATF4, PLCE1, BDKRB2, HES1, TIAM1, RELB, VEGFC, CHRM3, MAP3K4, SPHK1, HSPA1B, CAV3, RAC1, ATP6V1B2, FLT4, ITPKA, RFNG, PPP2CB, RELN, ITGB8, ITGB7, WNT7B, TWIST1, MMP9, ATP6V1E1, MAP2K2, RPS6KB2, DRD1, PPP2R1A, ITGB4, SHC3, PPP1R12B, TFAP4, PTGER4, ATP2B1, BAX, CAV1, MAPK12, ANK2, MAPK7, TCF7L2, NRAS, FYN, ATP6V1C2, CCND3, WNT7A, PPP1R12A, PPP2R1B, ERBB3, NR4A2, ADRB1, MYL7, TAOK3, PSEN1, HGF, PSMC1, OASL, CD44, WNT2B, NGF, ITGA1, TP53, PARVB, PDE1C, VEGFD, RASGRP3, ITPR1, NTRK2, MAPKAPK2, IFNAR2, FGFR3, GPC3, ACTB, STIM1, MAP2K6, PIK3R3, THBS3, TNN, DROSHA, DOCK1, GRPR, PTK2B, PAK6, PPP2R3B, TNF, FGFR4, SLC25A6, JAG1, MFNG, FGF2, ZYX, TIMP3, CALM1, PPP2R5E, APC, DVL1, HDAC1, DUSP10, CASP8, CREB3, TRAF2, WNT11, SLC25A5, CRK, ADCY7, RAP1A, PIP5K1C, ATF2, ATP6V1F, SMO, FZD4, MAP3K11, FGF9, COL1A1, ITGA5, HDAC2, RYR2, ACTN1, PPP2R5B, FADD, MYL5, GNAS, FLT1, EFNA5, ATP6V0A4, ITGA6, ATP2A2, MYL12A, FGF7, HIF1A, TAOK1, NR4A1, AKT2, LAMA3, EDNRB, PPP2R5D, LAMB2, PRKD1, PDE2A, MAPK11, ADRB2, ATP6V0D1, GNA15, P2RX1, ERBB2, VEGFA, CCNA2, RBL1, ATP6V1D, TLR3, VWF, IFNA17, RRAS, GADD45B, TNNC1, HSPB2, RPS6KA1, CACNA1D, F2R, MYLK, MAPK13, PIK3CB, FGF6, EFNA3, PRKACA, NFATC3, TNXB, PTPN6, PLN, DDX5, HTR2B, FLNA, PTPN7, CACNB2, JUND, MECOM, ATP6V0E2, IKBKE, RASGRP2, AXIN1, GAB1, TLN1, ITGA2, MAP3K1, DIAPH1, MAPK10, PDGFA, ASPH, LLGL2, ATP6V1C1, TBK1, PXN, PRKCZ, NFATC1, COMP, WNT5A, TNR, EGF, DLG3, ACTG1, LAMC3, MSN, WNT2, THBS1, SPP1, CACNB4, PRKCB, GPC1, KCNK3, FGF18, ILK, FRS2, TLR4, PLA2G4A, MST1, DUSP5, PPIF, ORAI2, PLCB2, NF1, NOTCH4, HBEGF, PIP5K1A, JAK1, NOTCH1, PTGER3, PDGFRB, VCL, PHKB, MAP3K8, PIP5K1B, IRF1, TRAF3, ITGA10, RPS6KA2, ROCK2, PLCG2, MTOR, TLR2, PPP2R5A, PHKG2, ADORA2B, HPSE, COL6A2, LAMA2, MKNK2, CCNE1, STAT1, PPP3CA, RHOA, TCF7L1, DVL3, PRKD2, GNA14, COL2A1, SCRIB, LAMA4, ISG15, PIK3R2, GNA11, DVL2, PPP1CA, DUSP3, HPSE2, GDNF, ERBB4, ITGA7, DUSP7, FZD5, FGFR2, ADCY3, PLCD1, PDGFB, RASA2, AKT3, SLC25A4, PPP3CC, PRKD3, DLG1, MAPK14, MET, ARRB1, FZD3, PLCB4, NFKB1, DCN, HRH2, PDGFD, MCOLN3, PARVA, FLNB, PPP2R2D, KRAS, SHC1, MAML1, MEF2C, KDR, FAS, COL4A5, IRAK4, PTAFR, RAC3, PTGFR, CDK2, PTCH1, PLAU, CCND2, CDKN1B, AGTR1, PDGFC, PPP2R3A, TNC, EDNRA, COL6A3, FOXO1, LAMB3, NANOG, COL4A4, LAMC2, HEY2, THBS2, MDM2, ADCY9, IL1RAP, ITGB3

Column: 12859_2024_5632_MOESM16_ESM.xlsx-e-DRW-Unnamed_2
Genes (317): ERBB4, EIF4E2, JUN, RXRA, GAPDH, AGRN, THBS3, WNT5A, TCF7L1, FLT1, PIK3R3, GHR, ITGB3, TNC, HEY2, CLDN1, PDGFA, CD44, XBP1, AKT3, PPP2R5A, PPP2R2D, COL4A3, GNAI2, PPP1CA, MAP3K7, MYL7, PIK3R2, ITGB7, SPP1, FZD3, PIK3R1, PTGER4, FGF2, CYCS, FGFR2, VCAM1, COL3A1, CLDN4, COL9A2, ROCK2, ITGB8, LAMA2, GYS1, DLG1, IL7R, MAP2K3, ITGA1, ATF4, JAK2, PDK3, MAGI2, ATP6V1B2, NRAS, RELN, SELP, FADD, MYL5, MFNG, ERO1A, RFNG, SLC25A4, RHEB, EGF, ITPR1, THBS1, CLDN8, THY1, FGFR1, UBE3A, LAMC3, EIF4E, ITGA6, ATP6V1C2, PPP2CA, PRKCZ, PLCG2, CD36, CCL2, SYK, ITGA10, ICAM1, WNT3, CREB3, CCL3, PPIF, COL6A3, CTNNA1, COL4A2, TRAF2, SOD2, PRKCB, CTNNB1, MCL1, PDK4, STAT1, COL1A1, PPP2R5D, PPP2R3A, IFNA17, RHOA, RAPGEF3, ROCK1, CALM1, OLR1, HSP90B1, CCND3, ATP6V0A2, GNAS, PSEN1, CLDN9, JAM3, NGF, RAC1, PDGFC, MYL9, FGF18, PDGFB, PDGFRB, FRAS1, RBL2, HDAC2, RAPGEF4, MTCP1, PLCB2, KRAS, MAPK12, BDNF, PECAM1, ATF2, WNT2, WNT7B, PLCB4, MLST8, NFKB1, MAP2K2, EIF2AK3, MAPK11, SCRIB, IL6, JAK1, ACE, BCL2L1, TCF7L2, CLDN10, CASP8, MMP3, COL6A2, MYL12A, TCL1A, WNT5B, CDKN1B, IKBKE, LAMA3, ATP2A2, MAPK13, RPS6KB1, PKN1, MSN, ITGAV, IRF7, NFATC1, ATP6V0A4, CD40LG, FGF6, AGER, PPP2R1A, BCL2L11, LAMB2, VWF, TNR, COMP, VEGFA, TNXB, YWHAQ, MMP1, CCL5, CXCL2, BAX, OSMR, PPARG, CCNE2, MMP9, LAMC2, DVL2, MAPK10, MTOR, COL4A6, ITGA8, TP53, PPP3CC, DVL3, PPP2CB, PRKACA, PXN, GSR, CASP1, CYP2J2, COL4A5, FGF9, FOS, OASL, ITK, MAML1, COL4A4, PPP2R5E, CCNE1, TNNI3, NCF1, TRAF3, ITGA2, PPP2R3B, IRAK1, IRAK4, CDH5, NCF4, ACTG1, PYCARD, TNFRSF1A, CYP2B6, CXCL12, IL1B, SDC1, ITGAL, MAPK14, HSPA2, IRF1, CTNND1, VEGFC, IL3RA, LPAR2, HSPA1L, LAMB3, TGFBR2, MX2, PTK2B, RPS6KB2, TBK1, CYBB, COL1A2, BID, HSPD1, NR4A1, HSPA5, COL2A1, ISG15, IL2RA, GNGT1, COL9A3, CLDN5, TNF, FZD4, HMMR, CYP2A7, G6PD, LYN, TNN, ATP6V1C1, FGFR4, FZD7, PPP2R1B, SGK1, APC, HDAC1, CASP7, KDR, ITGA7, WNT7A, PPP3CA, ITGB4, FOXO3, TNFSF10, GNAI3, CLDN7, CDKN1A, THBS2, DVL1, VTN, TSC1, LAMA4, PPP2R3C, CREB3L1, ITGAM, NFATC3, ACTB, DLG3, ARHGEF1, RAP1A, CLDN18, GNG4, IL6R, AKT2, TRADD, JAM2, MAPK3, RXRG, NCF2, IRF3, HSPA1B, FAS, PIK3CB, CLDN3, IL7, YWHAZ, TLR4, PDGFRA, MAPK9, NOTCH1, SELE, TLR2, VDAC3, ATP6V1D, RBL1, LAMB1, ITGA5, HSP90AA1, VLDLR

Column: 12859_2024_5632_MOESM17_ESM.xlsx-COMBINER-Unnamed_2
Caption: figure in thyroid cancer dataset as shown in the bar chart. Additional files 16, **17**  Additional file 17. Literature validation of top-6 frequently selected pathway markers predicted by seven pathway activity inference methods for stomach cancer dataset
Genes (298): RASSF1, TMPRSS4, NTRK1, DPM1, CALM1, STAT1, MAP2K7, CCL2, GTF2IRD1, MAPK10, RPS6, NGF, MEF2D, EZH2, WIF1, ARF6, PTPN9, ITCH, ATP2A2, EED, ROR2, NRP2, TNFRSF1A, BCL6, EIF2S1, PIK3R3, ASXL1, PLCG1, ITPR3, CDH2, CLDN3, RAB4A, APOE, HMGN1, ADRB2, PLAU, RPS6KA3, CD14, AXIN1, CDC42BPB, NF2, VGLL4, COL4A1, NFKB1, FZD6, LDHA, BMI1, MAP3K5, LAMA4, ITGAM, OGT, FOXM1, ANGPT2, PDGFB, CAPN2, IL1A, ANXA1, BID, GADD45A, TUSC3, WNT7A, TP53, WNT16, FRAT1, IGF1, ITGB3, MX2, NOTCH3, HSD17B10, CDK5R1, FGB, SMAD4, BDNF, HRAS, SOS2, MAP4K3, TREM1, NCK1, ITGA2, ZEB1, WNT5A, NOX1, CLDN5, PGF, CER1, WNT3, LAMA5, SLC2A4, CXCL10, SELE, JUP, MTOR, MAP4K4, RAPGEF1, SPARC, ELK1, CYP2C8, CDK2, TSC1, EGF, GPX1, FN1, SOX17, ALPI, PRKD1, RAP1A, PAK4, FAS, EPN1, HDAC1, KLF4, WASF1, TRAF3IP2, GJA1, DEK, BCL2L1, IRF4, LAMB2, CLDN1, CTNND1, BUD23, BARD1, PFN1, MAD1L1, GAPDH, FRS2, FGF9, SEMA6D, UBE2L6, HSPB1, ACTA1, CCNE1, DSP, CDK7, ELN, EIF2AK3, YWHAE, CSNK1A1, FZD2, PTPN6, FGA, ADAMTS1, CXCL8, PTGS2, CD44, CCL4, MAPK14, XBP1, ATF4, PDGFRA, WWC1, SFRP1, JUNB, MMP3, MAP2K5, PLOD3, ITGA1, TIMP2, GDF15, CSF1R, TEK, BMP2, TWIST1, MAP3K11, MLXIPL, NAP1L1, PTPRZ1, LAMC1, CDKN1A, CNP, CTBP1, KL, CSK, RPS6KB1, RELA, ALDOA, HBEGF, LAMB1, FABP4, IGFBP7, FBXW11, CXXC4, PAK3, ADAM17, CTNNB1, TNFRSF25, GNAQ, MYC, ADAM10, TIMP3, PPARGC1A, DEPTOR, TEAD4, FZD4, WNT4, NUP62, MAPK12, RNF2, KIT, HGS, ANGPT1, MST1, PRKCE, NCF2, NUCLEOLIN, NOS1, FGF18, PLCB2, NOTCH1, ATF6, CCND2, TNFSF4, SULT2A1, ABHD11, YAP1, LAMA2, EIF4EBP1, HILPDA, MMP9, GRB2, MAPKAPK5, SPP1, WNT2, BAP1, ATG13, HMGB1, TGFBR1, PBK, ITGA3, DKK2, MYBBP1A, CREBBP, RAC1, CEBPA, MAP2K4, FGF23, IGF2, CDKN1B, MAPK7, CYP7A1, VAV2, LRP1, THBD, CHRNA7, WIPI1, RAF1, EPHB4, TNXB, PRKRA, RPS6KA5, APBB1, IDO1, HMGA1, NTF3, MAPT, CYBB, FGFR4, CDKN2B, FZD3, CTBP2, COL4A2, MAPK3, CLDN4, EPS15, CCND1, PLCB4, RXRA, BRD4, RFC5, BTK, PODXL, UBE2E1, FOSL1, BMP6, BAZ1B, JAG2, WIPI2, ID1, ARHGEF15, SUZ12, PDK1, RBBP4, ACACB, BRCA1, PPP1CA, TNFRSF11B, LRP5, CDK4, NTRK2, HDAC2, PDGFD, CALR, GSK3B, STK3, MET, IL6, ITGA5, STS

Column: 12859_2024_5632_MOESM17_ESM.xlsx-PAC-Unnamed_2
Genes (247): CDC25B, DUT, HNRNPC, TRA2B, NT5E, ORC5, MCM7, STAG1, MCM5, PRPF38B, ABL1, PPIH, NCBP2, MYC, RAD21, HSP90AA1, LSM8, CDC23, SNU13, PRPF31, CKAP5, ORC2, CDKN2B, POLR2H, CDC37, FANCE, PRKDC, NME2, CDK1, DHX15, POLR3C, SFN, ORC6, ATR, CCNA2, POLD1, MYL9, SMAD4, IQGAP1, POLD3, CDC14B, POLR3G, E2F3, ENTPD3, MAD1L1, BUB1B, CDC14A, CSTF1, ESPL1, DBF4, ELMO2, SNRPF, POLR2K, LIMS1, PRIM1, CDKN1A, POLR3F, CTNNBL1, NBN, RBL1, PRIM2, SRSF9, SRSF10, POLA1, PKMYT1, EIF4A3, CAD, SNRNP40, RBM8A, TXNRD1, RBBP8, TFDP1, CREBBP, POLR2I, SF3A3, ENTPD4, CDC7, CTNNB1, SRSF5, HSPA8, USP39, SRSF3, PRPF18, CDKN1B, CDC45, CHEK2, CDC27, SF3B4, RBM25, ORC4, YWHAB, SMC1A, YWHAQ, ANAPC10, HNRNPU, CDC20, RUVBL1, MDM2, POLR2D, WEE1, ARHGEF6, HSPA1B, SF3B3, ACTN1, CCNE1, ORC1, NME5, DTYMK, HDAC1, ANAPC2, AQR, MCM4, DDX23, DHX8, RAC1, CCND2, CTPS1, YWHAE, GSK3B, GIT2, CCNB1, LSM2, RBL2, SKP2, SNRPD3, SF3B2, CANT1, GADD45B, SNRPC, CDKN1C, RUVBL2, TYMS, FANCG, UMPS, MCM2, CDC40, NCBP1, MCM3, YWHAZ, TFDP2, TYMP, XPO1, POLR1B, WBP11, POLR1E, THOC2, PRPF40A, PRPF6, PTTG1, GADD45A, CHEK1, NME7, BRCA1, PCNA, HNRNPK, SNRPE, POLR2G, POLE3, THOC1, SNRPB2, SRSF2, BUD31, POLD2, GADD45G, PRPF4, PLK1, HDAC2, PARVA, UCKL1, PPP1R14B, BUB3, RAD51, POLR3D, TOPBP1, RRM1, E2F2, EP300, U2AF1, TGFB2, ANAPC1, MAGOH, SNRPG, SNRPB, SF3B1, POLR1C, U2SURP, UCK2, CRNKL1, SF3A2, DCK, CCNE2, HNRNPA3, JUN, SRSF7, LSM4, CCNB2, SNRPA1, FANCA, FANCL, TTK, TP53, POLR3K, RRM2, SNRPD1, PUF60, PARP1, MCM6, BUB1, HSPA6, CDK4, LSM7, ITPA, TCERG1, SRSF6, PRPF3, SMC3, PPP1R12A, SNRNP27, NPM1, ILK, MAGOHB, SMNDC1, TK1, STAG2, POLR2C, ENTPD5, CDK7, ILKAP, CDC25A, CDC6, XRCC5, NME3, E2F1, TACC3, LSM5, UBE2L3, HSPA1A, ZYX, MAD2L1, POLE2, CDK2, ANAPC13, UPP1, LSM6, PRPF19, SNRPA, AURKA

Column: 12859_2024_5632_MOESM17_ESM.xlsx-PLAGE-Unnamed_2
Genes (190): AKR1A1, PRIM2, NME7, LPCAT1, PLA2G2D, POLA2, CDK1, NME5, PLPP1, CANT1, PLA2G2F, POLR2C, POLR2D, GPX5, PRKACB, MAPK14, ANAPC2, CYP2C8, PLPP3, PIK3CB, POLR2G, RRM1, ETNK2, ENTPD2, PGS1, POLR1D, PLA2G10, ADCY2, PDE4C, DGKG, ALDH2, GPI, PRIM1, ARAF, GGT1, PEMT, NME3, POLD3, ENTPD4, PLK1, GLUL, NIT2, DGUOK, RAF1, GPD1L, ADCY3, POLR2H, GNAI3, ASPA, CYP2C9, PDE4D, HSP90AA1, GPX4, PTGS1, BUB1, ANAPC1, AGXT, CDC27, PLA2G1B, GAD1, PTGS2, CYP2E1, GUCY1B1, ADH1C, ALDH3A1, PGM1, GPX3, POLE2, DDO, CYP2C19, ALDH1B1, CYP2C18, CDC25B, HPRT1, FBP2, ADSS2, PAICS, ITPA, POLE, POLR3C, PLA2G4A, RRM2, ENO2, CHAT, POLR3G, ASS1, XDH, PLA2G2E, RPS6KA2, CDC25A, GPX2, ENTPD3, ANAPC13, POLD1, GMPS, CYP4A11, ADA, DGKH, PTDSS2, CCNB2, PDE6G, AGPAT2, FBP1, PKMYT1, DLAT, G6PC2, ADCY7, POLE3, ETNK1, IMPDH1, DGKZ, PPAT, TPI1, ADH1A, CHKB, FHIT, ADCY1, TBXAS1, ANAPC10, CBR1, PIK3R5, PRKX, PDE7B, PRPS1L1, GPX1, ALDH3A2, ALDOA, ATIC, ALDOB, AKR1C3, POLR1C, GUCY1A1, JMJD7-PLA2G4B, PDE11A, CCNB1, POLR3D, CBR3, CDC23, PDHA1, PLA2G6, PRPS1, MAD2L1, MBOAT7, POLR3F, LYPLA1, PCYT1B, GPT, PDE6A, ENTPD5, PLA2G15, POLR2F, LDHB, PKM, DCK, PDE4A, CDS1, PDE1C, NT5C2, CHPT1, ADSL, PFAS, MAPK12, GOT1, PLA2G5, ABAT, GAPDH, CDS2, CAD, POLR2I, AMPD2, CPEB1, CHKA, PRUNE1, LDHA, POLR3K, GPD1, HPGDS, LPGAT1, POLR1B, CDK2, IMPDH2, ADH7, PTDSS1, PLA2G2A, ENO1, DGKD, AK4, ALLC, PAPSS1, PDE2A
